Paper: PMC13518917
Gene lists read by software from the paper's tables and supplementary files (Rummagene). Names were converted to human gene symbols, whatever the organism studied; row order is not kept.

Column: 41467_2026_76048_MOESM6_ESM.xlsx-Fig_4O-Human_spatial_transcriptomics_data_are_deposited_on_GEO_database_under_accession_GSE182825
Genes (20): S100A14 S100A3 S100A9 S100B S100A16 S100A5 S100A6 S100A7 S100P S100A12 S100PBP S100Z S100A13 S100A8 S100A10 S100A2 S100G S100A4 S100A11 S100A1

Column: 41467_2026_76048_MOESM6_ESM.xlsx-Fig_5B-Human_data_are_available_upon_reasonable_request_and_IRB_MOU_to_the_corresponding_author
Genes (672): HPGDS CXCL14 PTGER2 HGF PTPRB IL10RA CD99 CTNNB1 CCL13 TLR4 RICTOR FLT1 COL15A1 GATA3 VASP F11R TIGIT PFDN6 MPEG1 PROS1 ICOS ABCC8 ITGB7 IRF2 FCGR3A CYSLTR1 CYP1B1 IFNAR2 COL12A1 RHOJ IL6 ADAMTS2 NDUFA7 NOX1 DAGLB CLEC5A MRC1 CCR2 BIRC2 MAPK12 CXCL2 IKZF2 TNFAIP8 SYK STAT1 SMARCD3 DUSP1 YES1 IL17F CNN2 OSCAR COL10A1 FCER1A FCAR GLG1 AHR HLA-DOB PDZK1IP1 ITGA5 TRAFD1 PDGFA BTLA IL17A RGS1 HNF1B FBXL7 PLAU ACOT11 NFIL3 CRIP1 CRABP2 MEF2D CXCL12 FUT4 TTK IL3 TIMP3 TGFBR3 SEMA4B COL17A1 IL4I1 CYP3A4 ZFP92 CCL27 KITLG ENPP2 BTK ENC1 IL12B CD68 IRF1 MMP9 CD52 IFNA2 FADD CXCL9 FSCN1 TGFB1 PTGDS CCL19 CD1A LTB4R2 KLF10 C5 ANOS1 CDH13 IL1R1 MAN2B1 SERINC2 LRP5 LAMB3 CLEC7A IFNAR1 IL15 PTGS1 RORC CCL25 CSF2RA DNM3 CASP1 MIF CLDN1 LTB4R H2AC18 GSN IL3RA NAMPT TLR6 CD19 FGF10 SKI CD4 DPP4 MEF2C S100A4 HLA-DRA VRK2 MAP3K4 BATF3 HLA-DPB1 CCL20 NECTIN1 CD6 ATF3 CSF3R CASP10 LPL TNFSF10 CDKN1A SOCS1 MYC SERPINE3 IFIT1 VEGFA LOXL2 TRAF1 MAP3K14 CCL14 IL27RA ADAMTS12 GK5 HPGD NR3C1 LTA4H HLA-DPA1 BMP8A EMP1 IRF4 PGGT1B HLA-DQA1 RAPGEF4 SOCS2 ITGAX ACLY COL3A1 FOXP3 TNFRSF14 PRG2 CD84 HDAC9 IL17RB RND3 NOS2 ATF2 ADAM8 DUSP2 VTCN1 PRKCA IL23A TRAF6 CDH11 CCL28 S1PR1 EOMES DUSP6 CCL22 GTF2H2 CDH5 IL12A CCL21 IL16 IL7R ID2 S100A9 ICOSLG CD83 CEACAM1 CD8A RHOG TNFRSF4 CCR8 MX1 PSMB9 ALOX5 WAS EGR2 ZMPSTE24 FYN SPRY2 C3AR1 NOX4 FABP4 ITGB1 FOSL1 HDAC6 CDH2 DES NOD1 PSMB8 JAML JAK3 CASP7 RGS16 GZMB MSH2 ZNF77 FPR3 CDC20 CEBPD MAFB CCL15 CD163 COL14A1 PRKCI CD80 SERPINE1 KLRK1 CXCL16 SERPINB7 TNFSF9 CAV1 FPR2 TPSAB1 STAB1 TNFAIP6 ELOVL6 MSC TERF2IP LRP6 BCL2 VEGFC TRAF2 LTB CTSS FURIN TNFRSF9 IL1R2 TEP1 ISG15 KLK3 ACOX1 LST1 NR2F6 CAMP CEBPG CCR1 FZD6 MS4A2 KALRN HDC DNAJB6 CD3E CD276 BTG2 GATA2 NCOR1 SOX9 VAMP2 BID TLR10 DDR2 ITGAL ANXA4 CCL26 IKBKE CD1C PTPN14 CD38 KIR3DL2 PTGDR CD44 NFATC2 TREX1 S100A11 SPTBN1 CDH4 CD36 PIK3CG TM7SF3 NOD2 ITGAE SQSTM1 ADGRE5 MAP2K2 RIN2 COL11A1 FCGR2B ADAMTS1 STAT3 SMAD7 GNAI3 ANGPT2 HIF1A CXCR3 IL5 CEBPA CDH1 PTPRK MX2 IRF3 PECAM1 TREM2 CCR7 LAMP3 TNF B4GALT4 IL4R THBD STAT5A TAPBP LGALS3 SATB1 CX3CR1 CREB1 CTSD STAT4 NFATC1 JUN NFYC SKIL AIF1 CCR3 NMB IL15RA CTSW CSTB PIM2 CD40LG PLAUR USP18 CX3CL1 MAPK11 EDN1 PRDX3 ITGA4 ADORA2A ANXA1 CD34 VWA5A TAP1 C4A FGFR1 MAP2K1 CD1E IDO1 IL1RAP HES1 TYROBP PTAFR TNFSF11 PRG3 PTPRC PTX3 SFRP4 ID1 HES4 FZD4 SMAD2 CYTIP MMP13 PBX1 RIPK2 IFNGR1 PHLDA2 COL1A2 LAPTM5 FGF7 SELL OLR1 TNFAIP3 EIF4EBP2 TOP2A IL17RC IRF5 EPHB6 BMP6 CSF1 MAFF RAB20 SMAD1 TFCP2 INSIG1 NFKBIA MAPK13 ACOD1 HIVEP1 IL6R ADCYAP1R1 TUBA1A IGF1 IRF8 INSR GOLIM4 PROK2 MARCO PSME2 LAT HDAC5 HIP1R APOE IL1RN GATA1 TSPAN7 ADAMTS9 IVL TNFRSF1A CXCR2 STING1 CCR9 ZNF148 RAF1 HLA-DMB LIPA CLIC4 HOXD4 CTSL XCR1 MAPK14 MCM5 PBX3 STK17A EZH2 TLR2 NOTCH1 SCIN COL1A1 NR4A1 TNFRSF12A KIF20A CCL2 ADAMTS14 MERTK PDE4A MMP8 GPR183 TNFSF4 IL18 CD40 HLA-DRB3 NDC80 HRAS TNFRSF17 JAG1 VCAM1 IL23R CCL1 S100A8 RUNX2 CD247 SESN1 CCR4 CCL5 KRABD3 CREM HLA-DMA CEBPB CCL3L1 VAV2 P2RX1 BIRC3 CCL3 FGF2 IGF2 IRF7 NKG7 CXCL1 FOXO1 LAT2 PELI1 IL17RA CTTNBP2 SIGLEC5 HBEGF FCRL3 TGFA CCL17 LIF MOB3C CD70 ID3 FEM1C TAP2 HMGB1 MARCKSL1 DAXX COL4A1 CNKSR1 ARHGEF6 FCGR2A SIRPA COL4A2 CD151 GEM CD207 KLF4 MMP19 SELP ERCC1 CCL18 FLRT2 ERG ZNRF2 MYOD1 GRN MRC2 ETS1 RASAL1 CD180 ICAM1 PTGS2 AKAP13 LAMB2 STAT6 ALCAM COASY RAB3D TNFRSF1B BCL6 FLNB CSF1R CCRL2 ELL2 ARG1 SLC16A6 HSPG2 SPHK1 PDGFRA TXNDC16 SIGLEC1 FASLG CD1B FCER2 NCF2 CCN1 CD74 BATF MYD88 POU2AF1 H1-2 CD69 C1QC CALR SEMA4A PRDX1 VSIR IER3 TLR5 YAP1 IL17B FASN TUBA4A IFI44 IL2RA GPR65 CXCR1 ROS1 PRF1 STAT5B SP4 EGR3 NR1H3 ACAD10 GADD45B PYCARD CTLA4 CCL24 CCL16 SAA1 CTSA CBR1 EN1 CYBB ADORA3 FZD9 ARHGEF28 CD14 EGF CETP TLR1 MALT1 TLR3 FN1 CCL8 ARMC1 MAP2K4 MET SERPINB9 PDGFB ACOT1 DHRS3 LTA SERPINB2 SERPINB6 BCL10 NRIP3 IL2 IKZF1 IL21 SEMA5A NLRP3 NECTIN2 PRRX1 CCL4 C1QB TNC ITGB2 MAP2K3 ARF6 CXCL11 IL2RB KIAA1671 HDAC1 HLA-DQB1 TXN SELE GCH1 CCN2 TWIST1 TNFRSF8 NFKBIZ FOSB SOCS3 S100A10 CD47 FAF1 TLR8 RHOC NFKBIE MOK CXCR4 BIRC5 FAS IL1B POLR1F CCR6 TLR9 C1QA SEMA6D IL13RA1 IL33 TOX SGPP1

Column: 41467_2026_76048_MOESM6_ESM.xlsx-Supplementary_Fig_2-Unnamed_1
Genes (371): PYCARD MAP2K4 CD44 TGFB2 FAS ABCA1 EP300 CD207 CD5 FEZ1 PDGFRB SIGIRR IFIT3 IL1R2 PECAM1 CCL24 ZAP70 FUT7 IL16 IL10RA CXCR3 MX2 JAK1 IL1A TNFRSF12A COL1A1 MST1R IKZF2 CIITA IRF8 CLEC5A FOS POU2F2 CASP3 USP9Y VEGFA CASP1 TNFRSF14 CD40LG PIK3CG IFNAR1 CCND3 CXCR2 JUN CD86 JAM3 ITGB3 TGFB1 IFI27 SIGLEC1 ITGAM LCN2 THY1 CXCL13 PSMB9 IFI44L ECSIT RELB CSF1 ENG JAK2 CEBPB CD33 CXCL12 BST1 ISG20 CCR7 SLC11A1 EGR3 MAP4K2 TNFSF15 TMED1 PAX5 PLAU ANGPT1 ICAM2 TNFSF11 ITGB2 CTSG ZBP1 S100B C2 IFNGR1 TNFRSF1B IL18R1 TFRC CREB5 APP VHL PIN1 SOCS3 CCL17 HSPB2 IL17RB IL36R CXCL16 TEK FLT3 YTHDF2 MAPK11 TAP1 CD79B TNFSF13B IL7 IFI44 NFATC2 TICAM1 LAMP2 ATM TLR5 STAT5B PSEN1 CD37 CARD11 IL18 CD84 MMP9 PSMB10 BATF IL1RN ABL1 IL22RA2 TNFRSF1A TFEB TNFSF12 BTK CD14 CD63 PSMB8 IL34 PRF1 DEFB1 ATG12 IFI35 TCF7 IL18RAP CXCL9 THBD TNFRSF4 DPP4 ATG16L1 CYFIP2 XAF1 TAB1 IL33R IL13RA1 IKBKE TWIST1 CD27 ITGB4 IRF5 C4B COL3A1 SOCS1 C3 IL1R1 DMBT1 MERTK CD81 PLAUR COLEC12 ST6GAL1 RORC BLNK SLAMF7 LCP1 CEACAM1 SYK TANK TPSAB1 RUNX3 TNFSF10 NLRC5 ITGA5 IRAK1 ATF1 LAMP1 ATG5 MYD88 XBP1 PTGDR2 PRDM1 CXCR1 ITGA1 NCAM1 NLRP3 EGR2 IFITM1 JAK3 NCF4 ITGA2B REL IRF3 TOLLIP FADD CX3CR1 ATF2 C1QA MFGE8 EOMES C8G ELANE FOXJ1 IL12A MYC BCL10 LTB CD40 DLL4 CFP TNFRSF8 IL12RB2 C1QBP CCR3 MARCO HIF1A HRAS RRAD TNFSF4 CDH5 TLR4 MS4A2 CDK1 CD22 MAPK8 IL17RA VIM LRP1 LIF LTF IKBKG LTK IRF2 CD69 IFIT2 NOD1 CASP8 MUC1 TRAF2 SH2B2 IL15 MAP2K1 PNMA1 IL15RA POU2AF1 MIF IGF1R REPS1 TYK2 ICAM1 CXCL10 SMN1 GATA3 IL12RB1 GZMM SERPING1 CREB1 BCL2 HERC6 LITAF BAX CDH1 TIE1 PMCH CD46 CD99 CXCL14 CD276 EGFR RUNX1 NEFL LGALS3 SLC7A11 STAT4 RIPK2 EPCAM KIT MEFV STAT1 HAVCR2 ITGAX KDR IL3RA AXL CHUK C7 MCAM CLU IRAK2 KLRB1 BCL2L1 GFI1 CXCL2 CARD9 CFD VWF CCR2 TGFB3 CD7 NFKBIA PRKCE ALCAM CD274 CD9 CCL19 SNAI1 IL1RAP COL4A1 ISG15 IRF1 KLRD1 IFITM2 ITGAL ITGA4 FCER1A PIK3CD F2RL1 TIGIT IRF7 CD3E MAP3K7 IKZF1 ABCG1 TLR9 TAL1 CMA1 DUSP6 HCK MAP3K5 BID CCL5 CD164 ADA MAPK1 LTBR CX3CL1 HSD11B1 SMAD2 IL1B CD79A TNFRSF18 CD68 PSMD7 CREBBP CXCL1 CTLA4 TLR2 TBK1 APOE NFATC4 LAMP3 RSAD2 MSLN NUP107 ANGPT2 SBNO2 MME ITGA2 BST2 AIRE PSMA2 KLRG1 MAP2K2 CD200 MEF2C PLA2G6 FCGR2B NFKB2 IFIH1 CSF3R IL2RG

Column: 41467_2026_76048_MOESM6_ESM.xlsx-Supplementary_Fig_2-Unnamed_5
Genes (70): IL22RA1 CFB CD160 TNFRSF17 HMGB1 CD33 IFNG CKLF LY9 CSF1 MAF TGFB3 ITGA6 C1QA IGF2R CD79A INPP5D HCST IKZF1 CCL8 ATM TDO2 STAT4 PLA2G6 CD163 ELK1 COLEC12 IFIT2 IL23A TRAF3 CCL4 C1QBP CDKN1A IL10RA MMP9 CCR2 CCL19 IL18R1 IL24 FN1 FAP XCL1 FLT3 C3AR1 USP18 CD69 LRRN3 ANP32B HCK IL13RA2 CREB1 NT5E TNFSF14 CD244 IL7 TICAM2 CXCR5 EBI3 ADORA2A STAT6 FCGR2B CCL2 CXCL3 BLK CFH CD38 SERPING1 CMKLR1 SPP1 BMI1

Column: 41467_2026_76048_MOESM6_ESM.xlsx-Supplementary_Fig_2-Unnamed_9
Genes (456): CD74 VWF LIF CCND3 ATG12 CD44 PYCARD NFKBIA EGR3 CX3CL1 HSD11B1 CDKN1A MAP2K2 TBK1 CXCR3 CX3CR1 JAK3 CCR2 CD68 STAT2 TNFRSF10B VIM PIN1 ANGPT1 CD83 SH2B2 CCL4 PSMB8 CYBB C7 MX2 CD247 F2RL1 CXCL9 TNFRSF9 GBP5 ADA PSMB7 ATG16L1 BCL2 S100B CLU LRP1 LAMP3 CD84 LTA CCR7 CIITA CCRL2 NLRP3 CXCR5 CXCL14 PSMD7 USP18 KIT STAT4 CDK1 TNFSF13B IFI44 CD27 MSR1 CFH CD274 RORC NFATC2 ZBP1 C1QB IL21R ABCA1 PPARG CXCL2 LCK IFITM2 USP9Y C4B BTLA C6 ATF2 LY9 THBS1 MAPK11 DDX60 C3 CCR5 MS4A2 TNFSF4 ITGB2 BID IFI44L ST6GAL1 IL7 IRF3 CYLD IL12RB1 PSMB10 MST1R ITGA2 PSMA2 ENG GZMK IL17RA TIMD4 SLC7A11 ICAM2 IL16 SIGIRR PLA2G6 LCN2 IKZF1 ISG15 MAPK8 LAMP2 CD63 IL15RA C3AR1 ATM CMPK2 TWIST1 EGR2 TIGIT CFB TNFRSF14 CD53 CD80 ITGB3 TNFRSF4 IL33R CD164 IL36R GZMM CD3G ITGAL MARCO FCER1G CMA1 NOD1 CD47 IFITM1 JAK1 ITGAM AXL THY1 CTSS TAP1 HCST ELK1 CD69 CDH5 CD200 CEBPB IL15 CFP MAP2K1 IKBKE CD79B ITK XCR1 IL17B CXCR6 IKBKG CD9 TGFB3 MME IL18RAP ABL1 THBD SBNO2 IL34 CXCL11 SLC11A1 LGALS3 CARD11 TYK2 TNFSF11 RELA TGFB2 TFE3 TLR8 GZMA CTSL IL1R2 IL5RA ATG5 CDH1 CD3D ITGA6 TAP2 NLRC5 CCL20 CXCL16 NCAM1 MAP2K4 CEACAM1 IRF2 PDCD1LG2 JAK2 CD207 C2 PDGFRB RUNX3 COL4A1 STAT6 ANGPT2 CSF3R YTHDF2 CKLF CXCL12 SMN1 MAPK1 BST1 KLRD1 CD96 SELL PPBP SERPING1 CCL8 TGFBR1 CD70 CCL2 ZAP70 IL3RA IL17RB TFRC AKT3 KLRK1 BST2 ITGA2B GFI1 ICAM1 NT5E MAP4K2 CD14 CSF1 APP MFGE8 CTSG CREBBP CCL26 GZMB TFEB IL18 CXCR2 FLT3 ISG20 SNAI1 TPSAB1 XCL1 F13A1 IL13RA1 IL1B C8G TDO2 IL22RA1 ERBB2 CSF2RB SOCS1 CD38 MEFV BCL2L1 RRAD CCL5 ANP32B CHUK CXCR1 CD33 CLEC7A SH2D1A LYN ALCAM COL3A1 ITGA1 EPSTI1 PIK3CD TNFSF10 CD22 AIRE CMKLR1 BLNK STAT5B TBX21 CD8A JAM3 PTGDR2 EWSR1 CCR8 MRC1 MEF2C TNF FEZ1 IL2RB TRAF3 BAX IL23A TIE1 FN1 DLL4 IKZF2 CD40 TLR9 TNFAIP3 OAS2 CD163 DEFB1 BATF TLR2 LRRN3 IFIT2 LTB MS4A1 IRF5 CCL19 IL10RA IL18R1 IRF8 LAMP1 MAPK3 LTK SPINK5 CD244 TAL1 TNFSF14 REL PRDM1 REPS1 IL1R1 JUN CD2 TAB1 EOMES XAF1 CD81 IFI27 RSAD2 CCL3 KLRG1 EP300 IL12RB2 IL24 LAG3 MAP3K7 BTK TNFRSF18 CXCL1 PSEN1 MMP9 EBI3 IL2RA CARD9 ADORA2A CYFIP2 IFNAR2 COL1A1 FOXP3 BCL10 IRF1 CCL24 ITGA5 SOCS3 TGFB1 CREB5 CD79A CHIT1 HCK POU2F2 IFI35 SLAMF6 SELPLG CASP1 NEFL HIF1A PLAUR ABCG1 IFNGR1 SPN CTSW HAVCR2 CD19 IKBKB CTLA4 TLR4 CXCL10 SIGLEC1 TLR5 IFNAR1 IL1RAP CD28 NFATC4 CASP3 ICOS GTF3C1 TRAF2 FOS PIK3CG MAP3K5 TCF7 ATF1 IRAK2 INPP5D TNFRSF1B CD160 FYN C1QA RELB PRF1 IFIT3 FCGR2B LITAF ECSIT C1QBP PSMB9 NFATC1 PDCD1 CD3E IDO1 PTPRC UBC BLK IRF7 TMED1 EGFR GPR183 A2M CD7 IL1RN MUC1 HRAS COLEC12 RIPK2 ELANE TNFRSF8 IGF1R IL7R MERTK MYD88 RUNX1 EPCAM XBP1 IL1A HSPB2 TNFSF12 LTBR TANK NCF4 SMAD2 TICAM2 CFD DUSP6 CD48 NFKB2 YY1 CD37 CCL22 SLAMF1 FUT7 STAT1 ITGAX

Column: 41467_2026_76048_MOESM6_ESM.xlsx-Supplementary_Fig_2-Unnamed_13
Genes (281): IFIT1 IL18RAP CD28 KLRG1 GBP2 TLR7 CXCL5 IDO1 FOXP3 CYBB FLT3 CD70 DDX60 IRF5 IL21 BST2 PSMB10 CD8B KLRB1 PSMB8 ZBP1 CCL5 IL6 CD80 BLK CD207 USP18 SIGLEC1 BID FCGR3A TNFRSF9 NCF4 IL23A SYT17 IL15RA ITK CD96 IL13RA2 ISG15 CXCL10 CXCR6 CD40LG PPBP KLRD1 GZMB CCR2 CCL2 STAT1 TLR1 JAML IRF7 IKZF1 CASP8 ADA CR2 PRF1 TNFSF8 IRF4 ITGAL SLAMF6 IL7R BATF NLRC5 LILRA5 CD74 IL27 PMCH TNFRSF17 IL12RB2 TAP2 LY96 IL15 CD2 CCR7 TBX21 LAMP3 INPP5D GZMA TLR2 CD27 OAS3 CARD11 RORC XAF1 IFIH1 CCL3 CD79A LRRN3 KLRC1 CD79B IRGM CFP TNFSF13B CXCL9 C1QB CD180 EPSTI1 FOXJ1 FOS FASLG PSMB9 MX2 CCR4 PTPRC IL34 CIITA EGFR IL12B LTB CXCR3 TDO2 MNX1 IFNA4 LTA IL22RA1 C3AR1 GBP5 SOCS1 FUT7 IFIT3 GPR183 CD7 PIK3CG IL2RB TNFSF14 HERC6 STAT4 CD244 CCL19 KLRK1 CD6 ITGB2 CD3G TNFRSF13B RIGI HCK LCK LY86 CCRL2 IL3RA GFI1 CD274 PDCD1LG2 TLR6 IL1B MPO HSD11B1 TAP1 OAS2 CXCR5 POU2AF1 CD38 CD163 IL12RB1 SLAMF1 CTLA4 CD3D CD5 CMKLR1 IL23R GATA3 LAG3 IL18R1 IFIT2 BTLA PIK3CD CXCL2 FPR2 IFITM2 FCER1G SH2D1B C1QA CCR5 SH2D1A CD53 LYN TCF7 KIT CD3E SAA1 IFI35 TNFSF4 C4B CD19 CD48 FCER1A GZMM CCL4 JAK3 EOMES TLR9 TNFRSF4 CD83 SELL TLR3 IFITM1 IRF1 TREM2 IFNG RSAD2 BTK HCST TNF PML SELE LCN2 CXCL1 NLRP3 SELPLG CD68 EBI3 ICAM1 IL2RG SLAMF7 SPN CD37 CD69 TNFSF10 TXK TNFRSF1B CFB TIGIT CCL26 LCP1 IFI44L TIMD4 ICOS C2 CXCR4 HAVCR2 MMP9 CCL8 CXCL13 S100A8 OASL IRF8 CYFIP2 IL10RA TLR4 CSF2RB CD22 LY9 MME CSF2 ISG20 CCL27 PDCD1 IL2RA VCAM1 ITGAX TLR8 CD8A CCL7 CMPK2 ITGA4 RORA ZAP70 IFI44 IFI27 CXCL3 GZMK CD84 MSLN ADORA2A CCR1 IL10 XCL1 STAT2 MS4A1 NT5E LTF CXCL11 ICAM2 IRF2 CASP1 MYD88 CSF3R CD247 IL21R CTSW IGLL1

Column: 41467_2026_76048_MOESM6_ESM.xlsx-Supplementary_Fig_2-Unnamed_17
Genes (173): CCR6 TNFRSF1B CCL7 FPR2 IL19 LCK PIK3CG C1QB CCL3 CAMP BATF PTPRC C1QA CD59 GPR183 ISG15 OSM CCL27 NLRP3 C6 LYVE1 TREM2 IFITM2 MMP9 IRF8 FCER1G ARG2 INPP5D IL11 CCL4 SOCS1 C3AR1 CXCR4 CCL19 IL24 CD14 BST1 CD40 CCL8 ITGB3 ADA CD68 CSF3 C3 CLEC5A HAVCR2 CCR2 TNFSF11 KLRB1 CD207 CD48 ZBP1 CEACAM1 CCR1 SLC11A1 IL2RA TNFSF13B IL22RA2 CTSS LCN2 PDCD1 LBP CXCL13 CCL2 C4B SPP1 NCF4 THBS1 IL1B LYN CD200R1 CXCL3 IL2 HIF1A CCL5 IL12RB2 ARG1 CHI3L1 CD38 TREM1 FCGR2B IL21R ITGA2B CX3CL1 IFITM1 CXCR2 CXCL2 CXCL10 PLAUR CFB XCL1 RRAD MEF2C IL12A IL1R1 HRAS FCER1A LTB ADGRE1 ENTPD1 CSF1R CTSL TGFB1 CSF2RB IL12RB1 MSR1 ITGB2 FLT3 OAS2 C5AR1 IL10RA CARD9 C1R IFNL2 SELPLG CXCL5 SOCS3 TNFRSF13B CCR5 SELL IL33R BIRC5 CD163 F13A1 SYK CMA1 CEBPB CFI CD33 CSF3R BTLA PSMB10 ITGA5 CLEC7A IL1A SLAMF6 TNFRSF14 STAT1 RUNX3 IL6 LY86 OASL CD274 CCR4 MRC1 CD7 SIGLEC1 FASLG CD37 ITGAM CD5 IL4R TLR2 IL23R DMBT1 CD84 SLC7A11 STING1 LRP1 SBNO2 TLR1 CXCL9 IL2RG HCK PTGS2 TLR8 MUC1 CD80 CFH CFP ABCG1 CYBB LCP1

Column: 41467_2026_76048_MOESM6_ESM.xlsx-Supplementary_Fig_6E-Dog_CD8_ROIs_perifollicular_vs_interfollicular; 41467_2026_76048_MOESM6_ESM.xlsx-Supplementary_Fig_7D-Dog_All_T_cells_perifollicular_vs_interfollicular
Genes (1206): FCER2 NOTCH1 PARP4 NID2 JAK3 IFNGR1 HELLS MCM5 CD2 DUSP1 TPO TICAM2 LCP1 ICAM1 COL1A2 IRF6 AIRE IRF8 IL18 NR4A1 AMER1 CCL21 PRRX1 PARP1 UQCRQ PVRIG IL2 ITGB4 SIGLEC1 LAMB3 SLC2A1 TNFSF13 COX5B GATA1 HDAC10 TMEM106A IL17RA OLFML2B ASL TCF7L1 TNFRSF14 MASP2 SH2D1A CASP12 C8A ID2 PGR VEGFC IL1R2 CDKN2B TLR1 HK2 CDH1 PITX2 BRAF UPK3A FOXO3 ELANE SOD2 FGL2 LCK PPP3CB HSPB1 ATG10 KLRF1 SLC16A1 BST2 LAMP1 FAS CCL2 LAMP3 MNX1 NFKB2 HCK SERINC3 IL33 THBS1 HES1 IL5RA NUP107 LY9 CLU IL18RAP CD320 IL22RA1 NTHL1 IFIT3 FOSL1 POLB NFKBIA RUNX2 E2F4 BMPR1B GUSB HCST PSMB9 CDKN1C CD37 SLC11A1 NODAL HOXA9 CRHR2 IL6 PMEL PIGR NFKBIE JAK1 CCL4 COLEC12 HBEGF FGF7 TP63 MXI1 STAT6 COL4A6 SF3A1 IRAK4 BRCA1 GATA4 CD53 GATA2 ILF3 ALCAM CHUK S100A12 ENDOG FZD7 SMC1A CD7 MYC RHOC IL22 TOLLIP DEFB1 CD68 POLD1 NECTIN1 DDIT3 NR4A3 PRKACA LORICRIN PIK3C2G KRT6A MCAM FEN1 PUM1 RARRES2 STK11 TCL1B IL20RA POLR1G FGF17 CD3D FGF9 MSRB2 BRD2 NDUFA3 PTGDR2 SHC4 CYBB COL6A3 CD27 CD44 TEAD2 NDUFS8 POLR2D APP PPL CTNNB1 TUBB6 GADD45A NDUFA13 MCM4 SERPINE2 BNIP3 PAK3 FEZ1 VSIR COL5A2 ICOSLG ENO1 TBL1XR1 PTK2 ISG15 PRKCB PGF STAT3 IDH2 TNFRSF11B IFNB1 PRKAR2B NKD1 IRF9 ATP11C CD24 SLC25A1 INPPL1 SH2D1B LCN2 CBLC NDUFB8 TNKS JAML IL4R CLDN7 SMAP1 COX4I1 MCAT KRAS TWF1 BMI1 TUBB3 ID4 HSD11B1 CDH11 STING1 CD38 RXRA ASNS PRKCA CSF2RB TMPRSS2 SERPINB1 MYD88 MCM2 UBC TNFRSF11A MAD2L2 ADGRE5 H2AX P2RY12 FCN2 SDHA CYP1B1 RAD21 MTSS1 CTSE TEAD4 VEGFD IL34 CD81 KRT14 CD34 CDC14B CD47 PCNA NDUFA1 FANCE COL27A1 IFNA5 PIK3R2 CSF1 ROR2 ERG PTCRA ETS1 CLEC5A SGK1 CACNG6 PCK1 LOXL2 BATF NOD1 SHMT2 PGM2 UBB CACNB2 GDA NT5E IL1B MMP9 DCN RORA LY6E DSP HNF1A IFNE AXIN1 FOXO4 CD19 IL1RAPL2 FYN ANLN CD209 IER3 KLRB1 CXCL16 LGALS9 IL3RA PVR SLAMF1 PTPRC CEBPB IDH1 FCGR2B PIK3CG LGALS1 SNAI2 C8B OAS2 LAMP2 ZNF229 CALML6 IL36R DOCK2 PI3 MBNL1 OAS1 ASXL1 MAPK3 NDUFB10 LAT CISH POU2F2 NCOR1 ARID1A VGLL3 IL1R1 COL17A1 CREB3L3 BBC3 SLC7A5 NDUFA6 IL12A TMEM140 SHC1 CREB3L1 SERPINB2 CACNA1G SELENOK GLI3 IL17RB SERPING1 NDUFA2 PSAT1 IFNAR1 FLNA IL13 RAC2 CCR10 CASP4 ANKRD22 SELPLG INPP5D BCL2L2 BCL2 TNF LY86 COL1A1 TXNIP TRPS1 JUP CDC25B OSM TNR MMP11 IL1RAP KLK7 EZH2 GPR160 TAP2 PTGS2 MCM7 KRT1 BST1 LTBP1 IGFBP5 EXOG LFNG LAMC2 XPA TAL1 RBL2 USP18 CD63 NSD1 EPHA5 TPM2 CUL1 GPX1 DUSP6 AXIN2 TCF3 USP39 DUSP10 NKG7 CDK1 TFE3 STAT5A MYCN TMEM97 EGF ACVR1 S100A3 BRD7 PSMB5 PTTG1 API5 RASGRF2 CXADR ENG CD40LG SH3BGRL2 HMGA1 CD14 RIGI RELB PTEN HDAC6 TAGLN IL13RA1 C1S TYROBP GPX4 KRT8 WRN PLA2G4E EYA1 CD1B POLR2J IL22RA2 IL16 PSPH TMT1A DDR1 BRD4 IRF2 LY6H PSMB8 TAPBPL LY96 NFATC1 BCL2L1 CBL CXCR6 APOE TAB1 LRP5 FOXC1 SCNN1B TBXAS1 PTPRR CNOT2 CCL22 CCL26 PALMD CEP55 AKT1 ITGA7 MAVS GBP5 PLAT RAB34 ICAM2 SMAD1 MYLK BIRC7 FGF20 CDC25C RRAS2 NOTCH3 IL2RG IRF1 PCK2 SERPINH1 CACNG1 MUC4 GLUL ADORA3 CD99 GAS1 PKM CAPN5 RPS27A SULT1A1 DTX4 PIP ITCH VSIG2 GSK3B MAP2K1 PRR5 TLR2 TNFRSF8 TNFRSF17 NASP PDPN TNFSF10 HMGA2 IL1RN SAA1 DCT IGF2R MAP2 RYBP ID1 CD58 TYK2 NTRK1 AMBP HSD17B8 AFDN LEPR PIAS4 IGF2BP2 CIC CDK4 ARID2 HHIP MFGE8 RBP4 C2 B2M NFKBIZ BHLHE40 REL PLAUR CD48 G6PD CLEC7A DDIT4 CALHM6 ADM TNFRSF1A GIMAP6 EPCAM NDUFB7 EPSTI1 TXNRD2 RB1 CD164 MRM2 MAPK14 MRC1 BCL2A1 CD9 NDC80 CACNB3 FGF11 PTGES CACNA2D2 LXN PMAIP1 RHOB HMGCR CRP EWSR1 C1QBP GOT1 EDA EPHX3 VEGFA CHRNA7 CTSV TWIST2 TPR COL24A1 LDHA TGFBI C3AR1 STAT5B S100A4 SOS2 PPP2R3A HAVCR2 IBSP SOX9 PDGFA SIX1 FABP7 CD79B CXCR3 ACOD1 ATP5F1D PML CD247 RAD52 MNAT1 LGALS7B MR1 CYLD LRP1 RFC4 TLR5 S100A8 CD69 TPI1 SOX2 MAPT E2F5 DSC3 GPSM3 CD70 TLX1 CSF3R BAP1 CD59 SERPINB5 RANBP2 WNT16 MAPKAPK2 IKBKE TMUB2 LIFR RASA3 FGF6 KLF4 IL9 SELL HSP90B1 NFATC3 ITGAX SF3B1 PTGS1 MMP2 NOTCH2 IL19 IL10RA NUPR1 RELN POU2AF1 PNOC CIITA PARD3 STAT1 CD22 SOX15 TNFAIP3 ATRX MMP14 CDKN1A HDAC2 RPL13A WIPF1 GTF2H3 MYL9 PLA2G4A PPP3R1 PRKACB CTSS CDK2 ESR2 ZNF311 IFNG PSMD7 CD74 IRF3 IL12B TAP1 KRT19 ESR1 IRF5 APOA1 APOC3 PARP6 VCAM1 CD83 CEBPA FANCC MMRN2 PDGFRB STK11IP PKP3 PIK3CD TIMP1 JADE1 CCR5 MAP2K2 IL1A NSD2 ALKBH3 CDKN1B CXCL14 TBX3 C6 TBC1D10B RNF43 KMT2A GRB7 SPIB COL11A2 CD5 PSMB10 CCL19 SIRPA COL5A1 CXCL10 CTSH TMEM45B HRAS LDHB MET PDCD1LG2 MST1R EMP3 MAP3K1 PPBP SPARC C1QB BCL10 C4BPA OAZ1 F13A1 FAAP24 GZMB TPM1 CD8A FBXW11 TOP2A SPTAN1 STC1 WNT11 MAPK11 GOT2 IL23A MAP4K2 TIAM1 PNMA1 TIGIT EPHA2 NDUFB4 MCL1 IGFBP3 GLS ADRB1 CDC6 CYFIP2 LYN PYCARD S100A6 WNT5A PRC1 S100A9 CRHR1 MSH2 PEBP1 MC1R CCL20 DDX5 MSR1 CXCR1 NR3C1 MAP3K8 APOM TLR9 EPM2AIP1 DSG3 CD80 EGFR ALDOA CACNA2D1 ACTA2 ITGB1 DUSP4 IL4 LGALS3 ACY1 CD200 C7 FADD ARID1B GBP1 ACAD9 FAT1 TNFRSF4 SMAD9 RSAD2 ITGA2 SMARCB1 GNG12 EFNA3 PLA2G1B COMP NDUFA7 FLT1 LAMC3 GNAS JAG1 GRB2 CDK6 DST ITGA6 CD4 TNFRSF12A TIRAP CD86 SMARCA4 SLC6A2 TANK CD276 FLG SOX11 H3-3A ITGAL IFNK GNAQ LIMCH1 PRKX BDNF CD36 HHEX FOXA2 ITGA4 ERBB3 XCL1 C5AR1 UQCR10 C3 IL20RB OAS3 PSEN2 ADGRE1 RPS6 CCR7 ZC3H12A SOCS2 ICAM5 CD6 TGFBR1 WNT4 POLR2H CCL5 IRAK3 MTF1 MDM2 TAF3 KRT10 JUNB ARG2 NOS2 APOL6 TRIB1 SIN3A NDUFA11 PLD1 AQP9 NLRP3 CAMP EGR1 JUN MAP2K4 PYCR2 GNA11 ITGB2 SYK PLA2G3 SET NSD3 CFD GLUD1 PECAM1 FLT3 NUP62 HOXA7 SPRY1 SRD5A2 SAMSN1 COL3A1 CHML SRSF2 MAP3K14 FGF12 NDUFA12 RELA FAP TNFSF15 IL21R PIN1 PRKCD CCR1 TLR4 MEN1 ITGB8 CD40 SERPINA1 PPP2R1A SFN RUNX1T1 CX3CR1 KBTBD8 HMGB1 RPS6KA5 FBLN1 FOXO1 ELK1 NMNAT3 SKP2 CCL8 NTRK2 DOCK9 CDH5 UBE2C CFB SERINC5 CD274 HLA-DRB1 RRM2 POLE2 IL33R LRP6 CMTM4 CSF3 CD163 IL2RA NRP1 SPP1 EMILIN2 ITGAM PRLR GTF3C1 TYMS SPINK5 FASLG HK1 LAIR1 CASP8 MUC1 ZEB2 FUBP1 EPHA1 DUOX1 ANXA1 ITK KRT5 MAP3K20 TAPBP IGF1R REN KRT7 APLNR F2RL1 ACTG2 FGFR1 DHRS2 LYZ HDAC11 NFIL3 FCER1A CXCL12 PALB2 PLAU PFKM PRDM1 FN1 CD3E C5 WNT6 KAT2A WDR76 BLVRA FBP1 TGFBR3 BIRC3 TIMP2 ACVR1B ERO1A ITGAV TNFRSF1B PHGDH LTBR ROCK1 VEGFB BMP4 CCND2 SPRY4 SPRY2 RBX1 SMAD4 NFKB1 AURKA FUT7 DUSP2 PFKFB3 PDCD1 YAP1 PPP2R2B ABCF1 MAPK10 PPARGC1B ATOX1 GSK3A CCL3 MX1 THY1 ASPA IGF1 RHOA ANP32B RCN3 GPC4 ARG1 DKK4 LIF HACD2 CASP3 KAT2B MUTYH HEY1 MLPH TLR3 NPM1 HDAC1 INHBA PDZK1IP1 ATP2A2 NLRC5 KLF2 ECSIT KRT27 PRL ARNT2 RRAD SPHK1 DNMT1 ETS2 RIN1 CCL23 IL21 GPI TP73 CTLA4 CCND1 RASA4B IL2RB KDM5C RPL7A SOD1 TXN2 TMEM163 HEXB MRPL19 RAC1 IFNAR2 TRAF3 MME DTX3L ELF3 KCNJ15 SBNO2 EIF4EBP1 IKBKB PDK1 HIF1A PPP2CB FGFR4 RUNX3 HSPA2 FOS SFRP2 TNC CCND3 HPGD TYR MAP3K7 PPARG MMP3 IL17F TNFSF12 SRP54 PTGER4 RGMB TEAD3 TP53 RUNX1 BMP7 FGFR3 TFRC MTF2 KMT2D ITGA9 EGR2 PRKAR2A SP1 CPA3 COXFA4L2 EIF2AK2 ENTPD1 PLK1 CD300A ME2 OASL MIF KRT17 FCGRT ACTR3B BNIP3L EMP1 TSC2 IL17A CGAS OLIG2 CAMK2B CDC20 RGS2 PSMC4 NDRG1 ATF2 NECTIN2 ELMO1 CDH3 FGF23 NOG ITGA5 LAP3 FLNB NRAS TSC1 RPL23 CLEC14A PDGFRA ICA1 NKX2-1 SKP1 MSH6 U2AF1 RAD51C CASP10 SERINC1 CALML5 IRS1 FCER1G PPARGC1A MECOM CHST4 NCF4 SFRP1 VIM AICDA DUSP5 MAPK1 BAG1 MMP1 IDO1 KLF5 SOCS3 EP300 APOB ELOB CCNA2 SREBF1 PRKAA2 APC WNT2B ETV4 ZFP36L1 SDC4 CTSW S100A10 IL6ST TNFSF14 CXCL8 CTSG GDPD3 VCAN NCAM1 MTOR CCN2 CACNA2D4 SLC16A3 ZIC2 LTF DNMT3A C1QA LAMA5 PBX1 UQCR11 SCAP SERINC2 IL26 CAPN2 AURKB DSE CSF1R CPSF7 MAF MDC1 NFE2L2 SMO CD160 NANOG TBX21 SOS1 CD79A JAK2 ISG20 CEACAM1 NOD2 NF2 MLANA ST6GAL1 PALLD TRAF1 LRRN3 RPS6KB1 LAMA3 C1R BAX NDUFB11 HOXA11 FANCF CREB5 AGR2 KYAT1 CD1D PIK3C2B CRIP1
